Source: Rummagene, which extracts columns of genes from supplementary tables. Genes are given as human symbols even where the study used another organism, and not in the table's order.

Genes (217): ABT1, ACTN4, AIMP1, ALDOA, ALOX12B, ANXA2, ANXA5, AP2B1, ARF3, ARG1, ASPH, ATP5F1A, ATXN3, AZGP1, BCAP31, BLMH, CAPRIN1, CAPZB, CASP14, CCDC27, CCDC59, CFAP57, CFD, CFL1, CHIA, CST6, CSTA, CTSD, DBN1, DCD, DDX21, DDX24, DECR1, DLST, DSC1, DSG1, DSG4, DSP, EIF2S1, ELAVL1, ENO1, ESPN, EXOSC10, EXOSC3, FABP5, FAU, FBL, FLG, FLG2, GAPDH, GGCT, GNB2, H1-10, H1-2, H1-5, HNRNPA1, HNRNPA2B1, HNRNPAB, HNRNPC, HNRNPD, HNRNPU, HNRNPUL1, HRNR, HSD17B12, HSP90AA1, HSPA5, HSPA8, HSPB1, JUP, KCTD2, KCTD5, KPRP, KRT1, KRT10, KRT13, KRT14, KRT16, KRT17, KRT2, KRT31, KRT32, KRT33A, KRT33B, KRT34, KRT35, KRT38, KRT39, KRT40, KRT5, KRT7, KRT74, KRT75, KRT77, KRT78, KRT8, KRT80, KRT82, KRT83, KRT84, KRT85, KRT9, KRTAP11-1, KRTAP2-2, KRTAP3-1, KRTAP3-3, KRTAP5-3, KRTAP9-3, LCN1, LOC102724594, LRRC59, LYZ, MCM3, MDH2, MYH9, MYO1B, NACA, NCCRP1, NIFK, NOM1, NOP14, NOP2, NUCLEOLIN, ORM1, OTUD6B, OXGR1, PCBP2, PGAM5, PHB1, PHB2, PIP, PKM, PKP1, PKP3, POF1B, PPP1CB, PPP1CC, PRDX1, PRKRA, PRSS1, PSMA3, PSMA4, PSMA8, PSMB5, PSMB6, PSMD14, PURB, RAB6B, RACK1, RFC4, RPL13, RPL14, RPL18, RPL23, RPL31, RPL5, RPL7, RPL7A, RPL8, RPLP0, RPP38, RPS16, RPS18, RPS19, RPS2, RPS25, RPS3, RPS3A, RPS4X, RPS6, RPS8, RPS9, RPSA, RPUSD3, S100A14, S100A3, S100A7, S100A8, SBSN, SERPINB12, SERPINB4, SFN, SIMC1, SLC25A1, SLC25A22, SLC25A3, SLC25A5, SLC25A6, SMG1, SNRPA, SNRPA1, SPRR1A, SPRR2E, SRSF5, SSR1, TCEA1, TIGD6, TMA16, TOP1, TPM1, TPM2, TPM3, TPM4, TWF1, TXN, UBC, UBE2B, UHRF1, UTY, VCP, VDAC1, VIM, VSIG8, YWHAB, YWHAE, YWHAQ, YWHAZ, ZC3HAV1
Column: CAM4-11-4513-s001.docx-0-GeneName
Caption: assay and mass spectrometry analysis of candidate protein bands identified 295 peptide segments (File **S1**)  File S1  Click here for additional data file

Paper: PMC9741967
